Paper: PMC8613922
Gene lists read by software from the paper's tables and supplementary files (Rummagene). Names were converted to human gene symbols, whatever the organism studied; row order is not kept.

Column: 12864_2021_Article_8155.nxml--Protein_symbol
Caption: predict proteases that may cleave the 158 proteins identified in this study. In total, 3**2**  List of 32 proteases predicted using the Proteasix toolGZMBGZMKGZMMHPNLGMNMEP1AMEP1BMMP1MMP14MMP2MMP3MMP7ST14TMPRSS11ETMPRSS6TMPRSS7
Genes (16): CAPN1 CAPN2 CAPN3 CASP1 CASP2 CASP3 CASP6 CASP9 CTSB CTSG CTSK CTSL CTSS DAG1 ELANE GZMA

Column: 12864_2021_Article_8155.nxml--Protein_symbol_1
Genes (16): GZMB GZMK GZMM HPN LGMN MEP1A MEP1B MMP1 MMP14 MMP2 MMP3 MMP7 ST14 TMPRSS11E TMPRSS6 TMPRSS7

Column: 12864_2021_8155_MOESM3_ESM.xlsx-Table_S_3_1-Table_S_3_1_Gene_expression_profile_of_158_kidney-originated_urinary_proteins_from_SCP211_dataset_of_Single_Cell_Portal_database
Caption: Additional file 3
Genes (158): ACTN4 AKAP9 AKR1A1 ALDOC ANK3 ANXA5 AOC3 APOM AQP1 ARHGDIA ARPC1B ARPC4 ASAH1 ATOX1 ATP6AP2 ATP6V1G1 ATP6V1G3 BHMT BKGD BROX BST1 CAB39 CALD1 CAPN1 CCT6A CDK5RAP2 CETP CFH CFL1 CHMP5 CISD1 CLINT1 CLMP CNBP CNP COLEC12 COX6A1 CPM CRIP1 CRIP2 CUTA DAG1 DBI DDC DDR1 DPT DSG2 DSTN ECM1 ENO1 EPS8L2 FABP5 FGL2 FHL1 FKBP15 FKBP3 GAS6 GBE1 GDI2 GGT6 GNAI2 GNG12 GPC4 GPNMB GSTM4 GSTO1 HDGF HEBP2 HLA-B HLA-C HLA-DRB1 HMGCS1 HNRNPD HPN HPRT1 HSP90B1 IMPA2 LAMA5 LGALS1 LGMN LRPAP1 LYZ MAN2A1 MDK MED30 MITD1 MSN MTHFD1 MUC20 MYDGF MYH10 NAGA NASP NDUFS5 NHERF2 NRP1 NTMT1 OAF PAM PAPPA2 PARK7 PCMT1 PCSK1N PDLIM1 PDXK PDZK1IP1 PFKM PGD PLAU PLTP PPIA PPT1 PRDX4 PRSS8 PSAP PSMB2 PSMB4 PSMC1 PSME1 PTGES3 PTMA PTPRO PTPRS RBP5 RDX REV1 RPL10A RPL17 RPL19 RPL27 RPS13 RPS15 RPS29 RPS3A S100A16 SDC1 SDCBP SFPQ SIAE SMIM24 SNX2 SOD1 SOD2 SOSTDC1 SPTBN1 SRSF2 STXBP2 SUB1 TALDO1 TPMT TPPP3 TSN TSPAN1 TSTD1 TUBB4B TYMP UBA1 VSIG4

Column: 12864_2021_8155_MOESM2_ESM.xlsx-Table_S_2_1-2_2-Table_S_2_1_Differentially_expressed_proteins_identified_via_qualitative_analysis
Caption: Additional file 2
Genes (214): ACP5 ACTBL2 ADH4 AKAP9 AKR7A3 ALDH1L1 ALDOC ANK3 AOC3 APOM AQP1 ARHGDIA ARPC1B ARPC4 ASL ATOX1 ATP6AP2 ATP6V1G3 AZU1 BCHE BKGD BROX BST1 C1QC C4BPB CAB39 CALD1 CALML5 CAPN1 CASP14 CCT6A CDH19 CDK5RAP2 CELSR2 CFHR3 CFHR5 CHMP5 CLEC4G CLINT1 CLMP CNBP CNP COL20A1 COLEC12 COX6A1 CPM CRIP1 CRIP2 CRIPTO3 CRISP3 CRP CSF1R CUTA CZIB DAG1 DBH DBI DDR1 DEFA6 DMBT1 DPT DSG2 DSTN EGFR ELANE ENO2 ENPP4 EPHB4 EPS8L2 FABP5 FASN FASTKD5 FBP2 FCN2 FCRL5 FGL2 FHL1 FKBP15 FKBP3 FZD6 GALNS GAS6 GBE1 GCHFR GDI2 GGT6 GNAI2 GNG12 GP2 GPC4 GPNMB GPR153 GPR180 GSTM4 GSTO1 H1-0 HDGF HEBP2 HFE HLA-B HLA-DRB1 HLCS HMGCS1 HNRNPD HPN HPRT1 HSP90B1 HYDIN ICOSLG IMPA2 ITLN1 KIF20A KLK10 LAMA5 LGALS1 LGALS7 LGMN LILRB4 LOC102724652 LRPAP1 MACROH2A1 MAN2A1 MASP1 MDK MED30 MITD1 MPO MTHFD1 MUC20 MYDGF MYH10 NASP NDUFS5 NHERF2 NRP1 NTMT1 OAF OIT3 PAM PARK7 PCMT1 PCSK1N PDLIM1 PDXK PDZK1IP1 PFKM PGA3 PGD PI3 PLTP PPBP PPT1 PRDX4 PRSS8 PSAP PSMB2 PSMB4 PSMC1 PSME1 PTGES3 PTMA PTPRO PTPRS RAB6B RARS1 RBP5 RDX REV1 RPL10A RPL17 RPL19 RPL27 RPS13 RPS15 RPS29 RPS3A S100A16 S100A7 SAA4 SARS1 SCLT1 SCNN1G SDC1 SEMA3F SERPINB4 SFN SFPQ SLC5A10 SLURP1 SMIM24 SNX2 SOD1 SOD2 SOSTDC1 SPINK1 SPTBN1 SPTY2D1 SRSF2 STC1 STXBP2 SUB1 SUSD2 TALDO1 TDRD15 TPMT TPPP3 TSN TSPAN1 TSTD1 TUBB4B TYMP UBA1 VSIG4 VWF

Column: 12864_2021_8155_MOESM2_ESM.xlsx-Table_S_2_1-2_2-Unnamed_3
Caption: Additional file 2
Genes (29): ACP3 ACTN4 AKR1A1 ANXA5 APOA2 ASAH1 ATP6V1G1 BHMT CETP CFH CFHR2 CFL1 CISD1 DDC ECM1 ENO1 H1-2 H2BC13 H4C1 HLA-C LYZ MSN NAGA OLFM4 PAPPA2 PLAU PPIA SDCBP SIAE

Column: 12864_2021_8155_MOESM1_ESM.xlsx-Table_S_1_1-Unnamed_2
Caption: Additional file 1
Genes (998): A1BG A2M AARS1 ABHD14B ACE ACE2 ACLY ACO1 ACP2 ACP3 ACP5 ACTB ACTBL2 ACTG1 ACTG2 ACTN1 ACTN4 ACTR1A ACTR3 ACVR1B ACY1 ADAM10 ADAMTS16 ADGRG1 ADH4 ADH5 ADIPOQ AFM AGA AGRN AGRP AGT AHCY AHNAK AHSG AIFM1 AKAP9 AKR1A1 AKR1B1 AKR1C3 AKR7A3 ALAD ALDH1A1 ALDH1L1 ALDH9A1 ALDOA ALDOB ALDOC ALPG AMBP AMY2A AMY2B ANG ANGPTL2 ANGPTL3 ANK3 ANP32E ANPEP ANTXR1 ANXA1 ANXA11 ANXA2 ANXA3 ANXA4 ANXA5 ANXA6 AOC1 AOC3 AP2S1 AP3B1 APCS APLP2 APOA1 APOA2 APOA4 APOB APOC1 APOC3 APOD APOE APOH APOL1 APOM APP AQP1 ARF1 ARHGDIA ARPC1B ARPC2 ARPC4 ARSA ART3 ASAH1 ASL ASS1 ATOX1 ATP1A1 ATP2A2 ATP5F1A ATP5F1B ATP6AP2 ATP6V1G1 ATP6V1G3 ATRN AZGP1 AZU1 B2M B3GNT2 B4GAT1 BBOX1 BCAM BCAN BCHE BGN BHMT BHMT2 BKGD BLVRB BOLA2 BPNT1 BRINP2 BROX BST1 BTD BTN2A2 C1QB C1QC C1RL C1S C1orf116 C2 C3 C4A C4B C4BPA C4BPB C5 C6 C7 C8A C8B C8G C9 CA1 CA2 CA3 CA4 CAB39 CADM1 CADM4 CALB1 CALCA CALD1 CALM3 CALML5 CALR CANX CAP1 CAPN1 CARM1 CASP14 CAST CAT CBR1 CBX3 CCL14 CCN1 CCN5 CCT2 CCT4 CCT5 CCT6A CCT7 CCT8 CD14 CD27 CD300LG CD33 CD44 CD59 CD5L CD74 CD84 CDC42 CDH1 CDH11 CDH13 CDH19 CDK5RAP2 CDSN CEL CELSR2 CETP CFB CFD CFH CFHR1 CFHR2 CFHR3 CFHR5 CFI CFL1 CFP CHGB CHI3L1 CHMP5 CISD1 CKB CLEC14A CLEC4G CLIC1 CLINT1 CLMP CLN5 CLTC CLU CMBL CMPK1 CNBP CNDP1 CNDP2 CNP CNTFR CNTN1 COL12A1 COL15A1 COL17A1 COL18A1 COL1A2 COL20A1 COL6A1 COL6A3 COLEC12 COPG1 COPZ1 COTL1 COX5B COX6A1 COX6B1 CP CPB2 CPE CPM CPN1 CPN2 CPQ CPVL CRIP1 CRIP2 CRIPTO3 CRISP3 CRNN CRP CRYAB CRYL1 CRYM CRYZ CS CSE1L CSF1 CSF1R CSRP1 CST3 CST6 CSTA CSTB CTBS CTSA CTSB CTSC CTSD CTSG CTSH CTSL CTSZ CTTN CUBN CUTA CXCL12 CZIB DAG1 DBH DBI DBNL DCXR DDAH1 DDAH2 DDC DDR1 DDX19A DDX3Y DECR1 DEFA3 DEFA6 DEFB1 DES DHX9 DMBT1 DNASE1 DNASE2 DNM2 DPEP1 DPP3 DPP4 DPP7 DPT DSC1 DSC2 DSG1 DSG2 DSP DSTN ECH1 ECM1 EEF1A1 EEF1G EEF2 EFEMP1 EFNA1 EFTUD2 EGF EGFR EIF1AX EIF4A1 EIF5A2 ELANE EMG1 ENDOD1 ENO1 ENO2 ENOPH1 ENPEP ENPP4 EPHA7 EPHB4 EPPK1 EPS8L2 ESD EZR F10 F11 F12 F13A1 F13B F2 F7 F9 FABP1 FABP3 FABP5 FABP6 FAH FAM186B FAM3C FASN FASTKD5 FAU FBL FBLN5 FBN1 FBP1 FBP2 FCGR3B FCN2 FCRL5 FETUB FGA FGB FGG FGL2 FHL1 FKBP15 FKBP1A FKBP3 FKBP4 FLNA FN1 FOLR1 FREM2 FSCN1 FSHB FSTL1 FTCD FTH1 FTL FUCA1 FUCA2 FXYD2 FZD6 GAA GALM GALNS GANAB GAPDH GAS6 GBE1 GC GCHFR GDF15 GDI2 GFPT1 GGH GGT1 GGT6 GLA GLB1 GLG1 GLOD4 GNAI2 GNAI3 GNB1 GNG12 GNPDA2 GNS GOLIM4 GOLM1 GOT1 GOT2 GP1BA GP2 GPC3 GPC4 GPD1 GPI GPLD1 GPNMB GPR153 GPR180 GPRC5B GPRC5C GPT GPX3 GRHPR GRN GSR GSTA1 GSTM3 GSTM4 GSTO1 GSTP1 GUSB H1-0 H1-10 H1-2 H1-5 H2AC14 H2BC13 H3-3A H3C1 H4C1 HABP2 HADHA HAGH HAMP HBA1 HBB HBD HBG2 HDGF HEBP2 HEXA HEXB HFE HGFAC HLA-A HLA-B HLA-C HLA-DRB1 HLCS HMCN1 HMGA1 HMGB1 HMGB2 HMGCS1 HMGN2 HNRNPA0 HNRNPA1 HNRNPA2B1 HNRNPA3 HNRNPC HNRNPD HNRNPF HNRNPH1 HNRNPK HNRNPM HNRNPU HP HPD HPN HPR HPRT1 HPX HRC HRG HSP90AA1 HSP90AB1 HSP90B1 HSPA1B HSPA4 HSPA5 HSPA8 HSPA9 HSPB1 HSPD1 HSPG2 HSPH1 HYDIN ICAM1 ICOSLG IDH1 IDH2 IFT25 IGF1 IGF2 IGFALS IGFBP2 IGFBP3 IGFBP4 IGFBP5 IGFBP6 IGFBP7 IGLL1 IGSF8 IL1RAP IL6ST ILF2 IMPA2 IQGAP1 ISLR IST1 ITIH1 ITIH2 ITIH3 ITIH4 ITLN1 IVL JAM3 JCHAIN JPT2 JUP KHK KIF20A KLK10 KLK3 KLKB1 KNG1 KPNB1 KPRP KRT18 KRT6B LAD1 LAIR1 LALBA LAMA5 LAMB2 LAP3 LASP1 LBP LCAT LCN2 LCP1 LDHA LDHB LEAP2 LGALS1 LGALS3BP LGALS7 LGMN LILRB4 LMAN2 LMNA LOC102724652 LPA LRG1 LRP2 LRPAP1 LRPPRC LSR LTA4H LTBP1 LTBP2 LTBP4 LTF LUM LY6D LYZ MACROH2A1 MAN1A1 MAN2A1 MAN2B1 MAN2B2 MAP4 MASP1 MASP2 MAT1A MB MCAM MDH1 MDK MED30 MEGF8 MELTF MGAM MIF MINPP1 MITD1 MME MMP7 MMRN2 MPO MPST MSMB MSN MST1 MT1G MTHFD1 MUC1 MUC20 MUC5B MVP MXRA8 MYDGF MYH10 MYH9 MYL6 MYL9 NAGA NAGLU NAPSA NASP NCCRP1 NDUFA8 NDUFS1 NDUFS5 NEU1 NHERF1 NHERF2 NHLRC3 NIBAN2 NID1 NIT2 NME2 NPC2 NPM1 NQO2 NRP1 NT5C NTMT1 NUCB1 NUCLEOLIN NUDT5 NUTF2 OAF OGFOD3 OGN OIT3 OLFM4 OLR1 ORM1 ORM2 OXCT1 P4HB PA2G4 PACSIN2 PAM PAPPA2 PARK7 PARP1 PBLD PCBD1 PCBP1 PCMT1 PCOLCE PCSK1N PCSK9 PDCD6 PDHB PDIA3 PDLIM1 PDXK PDZK1IP1 PEBP1 PEBP4 PEPD PFKL PFKM PFN1 PGA3 PGAM1 PGD PGK1 PGLS PGLYRP1 PGLYRP2 PGM1 PHB1 PHGDH PHPT1 PI16 PI3 PIGR PIK3IP1 PIP PKM PLA2G15 PLA2G2A PLAU PLAUR PLBD2 PLEC PLG PLTP PNP PNPO PODXL POMC PON1 PPBP PPIA PPIB PPL PPT1 PRCP PRDX1 PRDX2 PRDX4 PRDX5 PRDX6 PRG2 PRKDC PRL PRNP PROC PROCR PROS1 PROZ PRSS8 PRTN3 PSAP PSMA2 PSMA6 PSMA7 PSMB1 PSMB2 PSMB3 PSMB4 PSMB5 PSMC1 PSMC3 PSMD4 PSME1 PTBP1 PTGDS PTGES3 PTGR1 PTMA PTPRG PTPRO PTPRS PZP QDPR QPCT QPRT QSOX1 RAB1A RAB5C RAB6B RACK1 RAD23B RAN RARRES2 RARS1 RBP4 RBP5 RCC2 RDX RECK REG1A RETN REV1 RNASE1 RNASE2 RNASE3 RNASE4 RNASE6 RNASE7 RNASET2 RNH1 RNPEP ROBO4 RPL10A RPL12 RPL17 RPL19 RPL23A RPL27 RPL29 RPL3 RPL30 RPL36AL RPL37A RPL4 RPL5 RPL6 RPL7A RPL8 RPL9 RPLP0 RPLP1 RPS10 RPS11 RPS13 RPS14 RPS15 RPS15A RPS17 RPS2 RPS23 RPS26 RPS27 RPS29 RPS3A RPS6 RPS8 RPSA RRM1 S100A1 S100A11 S100A12 S100A16 S100A7 S100A8 S100A9 SAA1 SAA4 SARNP SARS1 SBSN SCEL SCGB1A1 SCLT1 SCNN1G SCPEP1 SCUBE2 SDC1 SDCBP SDF4 SDHA SECTM1 SELENBP1 SEMA3F SEMG1 SEMG2 SERBP1 SERPINA1 SERPINA10 SERPINA3 SERPINA4 SERPINA5 SERPINA6 SERPINA7 SERPINB1 SERPINB12 SERPINB3 SERPINB4 SERPINB6 SERPINC1 SERPIND1 SERPINF1 SERPINF2 SERPING1 SF3B3 SF3B4 SFN SFPQ SFRP1 SGSH SH3BGRL3 SHBG SHMT1 SIAE SIRPB1 SLC12A1 SLC12A3 SLC25A6 SLC3A2 SLC5A10 SLPI SLURP1 SLURP2 SMIM24 SMPDL3A SNRPE SNX2 SOD1 SOD2 SOD3 SORD SOSTDC1 SPARCL1 SPATA4 SPINK1 SPINK5 SPINT1 SPP1 SPRR1A SPRR1B SPRR2A SPRR3 SPTAN1 SPTBN1 SPTY2D1 SRSF2 SSB SSR1 STC1 STIP1 STOM STXBP2 SUB1 SULF2 SURF4 SUSD2 SYNJ2 SYPL1 TALDO1 TARS1 TAS2R40 TCP1 TDRD15 TF TFF2 TFF3 TFRC TGFBI TGM1 TGM3 THBS4 THY1 TIMP1 TIMP2 TKFC TKT TLN1 TMED10 TMED3 TMEM14C TNC TNXB TPI1 TPM4 TPMT TPP1 TPPP3 TRAP1 TSN TSPAN1 TSTD1 TTR TUBA1B TUBA1C TUBB TUBB4B TXN TXNDC17 TXNDC5 TXNRD1 TYMP UBA1 UBA52 UBQLN1 UCHL1 UMOD UQCRC1 VASN VCAM1 VCL VCP VDAC1 VDAC2 VIL1 VIM VMO1 VSIG4 VTN VWF WFDC2 XIRP2 XPNPEP2 XPO1 YARS1 YBX1 YIPF3 YWHAB YWHAE YWHAG YWHAZ ZG16B
